Paper: PMC4905960 (part 2 of 2)
Source: Rummagene, which extracts columns of genes from supplementary tables. Genes are given as human symbols even where the study used another organism, and not in the table's order.

Column: Table_1.XLSX-Fxn-KO-Unnamed_1
Caption: Japan. The list of DEGs in each HCM model is shown in Supplementary Tables **S1-1–S1-5**  Click here for additional data file
Genes (244): RTN4, CHCHD7, LOXL1, PXMP2, ZNF697, KCNIP2, GSTK1, ASPH, H4C9, GNL3, PRKAR1A, BGN, KCTD6, SLC38A2, STRN, TTLL1, COL5A2, ARHGAP26, PLIN5, APOD, EDNRB, DDT, TRIT1, CCDC141, DEPP1, TFPI, IGFBP7, HERPUD1, DDAH1, MPEG1, PLAGL1, ZFYVE21, TMEM45A, CFH, PRSS23, DUT, MCEE, SYNPO2L, TMEM33, NIT2, PFKP, TCIM, NOP10, CD68, TTR, EDNRA, RTN2, CD44, MYH7, NUDT7, KCNJ3, COL8A1, FBLN2, UCK2, RCAN1, GRPEL2, TMBIM1, SGPL1, MRPS24, NT5C3A, ASB11, STBD1, DPYSL3, AS3MT, C1orf21, BCKDHB, APBB1, SMYD2, SYNPO2, EIF3C, ABRA, HMCN1, EPRS1, H2AZ2, AKR1B10, MGST3, TNIP1, NUCLEOLIN, CHAC2, NR4A1, SORD, PALM2AKAP2, EIF4EBP1, EIF3A, GASK1B, HSPH1, DPH5, PCDH7, LPAR1, NDUFAF4, ATXN10, VTN, FXN, UQCR11, SNAP91, ASB5, EFHD2, MYOT, TFRC, RGS2, ASB14, DDIT3, POSTN, EEF1AKMT1, MSN, EPHA4, SOD2, EMP1, ATP1B1, NDUFB2, SLC3A2, HOPX, S100A8, NDUFS4, DHRS7C, FZD7, DNAJC28, DMPK, MYL7, UCHL1, MMD, ACOT13, UQCR10, MSRB2, ATP6V1H, PIK3R1, ANKRD33B, RDH11, CCN1, SNCA, CPT2, PMM1, MTHFD2, COL3A1, F2R, FKBP4, NQO2, CHD6, H2AC25, ABCC9, ATF4, KIF5B, FHL1, ENAH, RPL3L, EGLN3, ACTA1, PKIG, PRMT1, FBN1, RBM3, CCN2, XIRP1, CHURC1, TNFRSF12A, THBS1, IFT81, RASL11B, SFRP1, AMD1, LGALS3, PPM1K, NIBAN1, H2BC11, ETFB, PDE4DIP, LOXL2, YIPF7, HNMT, IVNS1ABP, AARS1, MYLK4, TUBB2B, IMMP1L, TIMP4, IRS1, THBS4, FMO2, ANKRD1, CHAC1, ALB, NARS1, SELENBP1, HK1, CILP, FSTL1, NUPR1, GNA13, MAOA, DMXL2, ECRG4, RBP1, HIF1A, COL1A2, PBXIP1, TUBA8, TARS1, HBEGF, PHLDA3, ATP1A2, LOXL3, HJV, CIRBP, CES1, ENDOG, COL14A1, SYNCRIP, ASB15, ASPSCR1, CA4, IFRD1, MFAP5, PPP1R15A, TOMM40L, SDHAF4, ADSS1, MTDH, TNNI3K, LRTM1, ITGBL1, SVIP, CNKSR3, COX7A1, CLIC5, ALKBH7, CPEB1, CISD1, VCAN, NDRG4, IGF1, NDUFA7, CYB5R1, UNG, IVD, HINT2, ZNF672, IL15, MRPS21, OPTN, ERO1A, PABIR2, ALDH18A1, IARS1, PRKAB2

Column: Table_1.XLSX-TAC-Unnamed_1
Caption: Japan. The list of DEGs in each HCM model is shown in Supplementary Tables **S1-1–S1-5**  Click here for additional data file
Genes (1346): SYNCRIP, SERF1A, PAM, CHI3L1, SLC36A2, CKS2, ENPP2, BCHE, MBNL3, TMEM45A, PIM3, KLF15, MMP3, HEATR5B, SERPINA3, SYT7, MAOA, SPATA6, LSM8, TSLIG1, INHBA, SSC5D, PSMC6, CDKN1A, ACAA2, TRIM23, EMILIN1, TYW5, SCX, EIF3A, GCC2, ZDHHC14, ASB14, FRAT1, EFEMP1, PLBD1, EIF2S2, IGSF1, ESCO2, PTK2B, CPT2, IRF7, ALDH1A2, LONRF3, PEG3, SLC9A2, SCFD1, SNRPB2, CRISPLD1, CD55, SYNJ2, RALGAPA2, SLC38A3, APEX2, WASHC4, LXN, ECT2, MAPK4, GPR22, HMGB2, SNX7, CEP15, SLC7A5, LPAR1, KRCC1, CMKLR1, BBS5, AKIP1, GAL3ST3, TRIM5, PDLIM2, UFSP2, ACKR2, PANK1, LRRCC1, HEXB, DDX17, PDZRN4, HTRA1, PRND, PINK1, TARDBP, GSTA3, BCAP29, KIF5B, RSAD2, COL1A2, IL6, CETN3, ITGB6, ABCB4, RBP7, MS4A4A, ST8SIA4, RBBP8, DMD, TRPM4, KLHL28, EGR2, TRMT10C, SLC6A17, GPM6B, FSTL1, CRAT, SH2D4A, TRAPPC2, SLC25A34, ATG3, PLSCR1, ADAMTS6, SLC1A3, DAPP1, FABP4, RUBCNL, RCN3, PRC1, MEIG1, DYNC1LI1, NPC1, EPHX2, PDGFC, SERTAD4, COMP, PIEZO2, BGN, ZNF729, RASSF9, EREG, RBFOX1, SCN1B, C1D, OSBP2, PTGS2, PRELID2, CLIC1, ADAM23, CBX3, LMAN1L, CEP192, BCLAF3, ROCK2, SFRP1, SQLE, FLVCR2, PLA2G5, FXYD6, HERPUD1, C1QTNF6, SHISA4, IRAK4, PTN, CHMP5, RET, PPP4R3B, HLF, GIMAP8, NUCLEOLIN, GMFB, MYH7, OSMR, TOP2B, APLNR, LAIR1, UBXN2A, TTN, NOL8, MEMO1, CMBL, CCRL2, ASB15, STARD6, FIBIN, FITM1, LHFPL6, CCNYL1, GDF15, CNOT6, HPGDS, CDV3, PHKG1, ZBTB1, PDE3A, SLC7A2, RPF2, WDR47, RGS6, RAB3A, SLC7A6, MITF, SSB, ALPK1, PSME1, ALOX5, GPR176, TMEM143, ATP11B, CALCRL, CECR2, PRKAB2, SOX6, MTDH, ADAMTS10, DENND4A, THBS1, ACTA1, MMP2, TMEM94, CCR2, COL1A1, SRSF6, TBX15, NCAPG2, STOX2, LMNTD1, SLC22A5, SEMA3F, ZNF761, ANLN, ETF1, CASP8AP2, UNC5B, CRIPTO, GNAO1, CH25H, NAPEPLD, GSTM5, CHML, AIM2, EPB41L4B, ATF3, SRPX, TCP11L2, CCNC, IER3IP1, FYTTD1, RAP2C, RNF115, CHMP1B, THBS3, BUB1, MKI67, MLKL, ANXA3, SCAI, MPEG1, ARMH4, CD9, SHLD1, RGS7BP, ANKRD10, GNAI3, GPT2, TNFRSF11B, KCNJ3, GPR34, LCP1, LGR6, CENPV, LILRA5, VPS29, SLC26A6, CHMP4C, SHISA3, GSTM2, LRRC52, PMP22, PDE1A, CCN5, HDAC4, PRUNE2, MOSPD2, TMEM184C, USP16, IDI1, FAIM, KCNH2, CES1, ANXA11, MRC1, PPM1E, PPM1K, PRELP, SLMAP, TNNC2, OR5M11, CYSLTR1, CA13, FYB1, SLFN5, PRKAB1, MANSC4, EPHX3, GCK, PTPN2, TBC1D8B, PLAG1, TMEM35A, MTPN, SBNO2, HSPA4L, SERPINF1, FLNC, CLCN1, PGGT1B, TOR1AIP2, NUDCD2, RPS6KA5, LAMA5, CAPZA1, FMR1, TRDN, EMILIN2, TMEM119, SLC20A1, EIF2AK2, TMEM237, LHFPL2, PTOV1, FZD1, NEMF, DEPDC1, RBM3, CLEC3B, STAR, HSD17B10, BCL2, DKK3, DCUN1D1, TNNI3K, PDGFRL, ESM1, MICU2, CDH19, PRKG1, HSPA1L, ZNF616, CKLF, BCKDHB, MYO1D, BMP1, SCN4B, CMSS1, TTPA, OGFRL1, CYP4B1, RND3, DHRS7C, GIPC2, TLR8, VBP1, RB1CC1, PCMTD1, ISLR, TMEM135, CNTLN, ABCC9, ST8SIA6, TGIF1, NIPBL, ARL6, PTPN3, DSEL, VTN, PI15, MUC15, ZDHHC20, SSBP1, SORT1, FAT3, PAK1, GNB3, SP110, DNAJB4, SCN7A, FAM174B, DNM1, PIK3R3, DAP, RXRG, IGSF10, ZNF443, CWF19L2, ATP6V1H, NDRG4, STAP1, MRGPRX4, SLC13A4, RESF1, ANKRD1, CNKSR1, CD180, CD300C, ITGBL1, APOD, ADAMTS1, TASL, KLHL6, NREP, PCP4, CDK8, DCLK3, CHUK, ZC2HC1C, ADGRE1, NASP, IFIT2, CHRNB1, KCNJ2, ATP10A, AP1S2, TBX5, PENK, NLRC3, SCPEP1, AP3S1, IGFBP7, UCK2, SLC25A36, COL15A1, VAMP7, MYEF2, CAPG, P2RX5, OR5K4, EPB41L3, RAB31, NAA15, EGR1, VWA8, ADHFE1, MTMR6, ADCY7, ETV5, PLCB4, SYT12, EIF5B, PPID, NT5E, SQOR, SEC62, WHRN, ANXA4, GSTM1, RASA1, BDH1, IFIT3, ANKRA2, MAP3K12, CASP1, ARPC1B, SYNDIG1, TRA2A, VCAN, TMEM167A, ASPM, ADRA1A, UFM1, FKBP4, NUS1, LGALSL, FN1, PSIP1, TNMD, FKBP5, LRRC3B, BAALC, PCDHB11, CA3, WDTC1, RAP1A, SCARA5, ACOT1, FAM114A1, HYPK, FBLN2, MIS18BP1, MAOB, CKAP4, PDGFD, GOLM2, IFT74, DDIT4, TAX1BP1, DOK5, E2F3, SLC25A32, PRSS55, COX19, EDNRB, IKBIP, BET1, CLEC12A, GTPBP4, AMOT, IFI16, ANKRD12, NUFIP2, SLC4A3, RRAS2, CTSK, PLA1A, LY96, CNTN5, PPIL4, TNIP2, HS3ST5, ATP8B1, ZFC3H1, TWF1, CDK1, MR1, KCNMA1, QSOX1, LOXL2, UPRT, BMAL1, TLR1, PLAA, FGF6, PLPP2, BTBD10, PALS1, TOP2A, TMEM144, SLFN13, ATP13A3, TENT5A, PCDHB16, CST6, IL13RA1, CSRP2, CD72, C1orf54, IGF2, GAS2L3, ZNF442, ATP8A2, KIF26B, ATP6AP2, PPP1R3C, GASK1B, HACD4, MOB1B, TC2N, DZIP3, GNPNAT1, MCCC2, ACSM5, COL4A2, PRP4K, SERPINE1, UPF2, LRRC4B, PTPRC, FLRT2, KLK3, FBP2, NMT2, KCNV2, EEA1, RGMA, GGH, ITGB5, CD109, DDX4, MCM6, RNFT1, LIFR, SLC41A2, CDKL2, ATAD2B, ANXA1, GPRC5B, POSTN, MET, CYFIP2, ADAMTS8, MS4A7, KCNT2, ARHGEF40, DYNC1LI2, SNX5, PPL, FBLN5, SFRP2, SAA1, KNL1, SNX13, EPB41, RTN2, PHF11, PDP2, CMTM5, SPCS3, SYAP1, DOK1, NUPR1, DHRS11, GRIA3, CTF1, DSG2, CDKN3, TNFRSF12A, SH3BGRL, POLR1A, NMRK2, FAT1, ARHGAP11A, SPIRE1, CCNA2, TMEM177, PTGIS, EHHADH, RAB23, C11orf87, MICAL2, RAB7B, RNASEL, CHRNA2, CHIC1, PPFIBP1, SBK2, TIPIN, ITIH2, ADRA1B, RNASE2, ELF4, ART4, HSPA5, GOLGA4, ANXA2, ADAMTS7, LACC1, THRB, LOXL4, ZCCHC7, TAOK1, HNRNPH1, P3H4, NAV3, SLCO2A1, CCDC88A, GXYLT2, CEP83, IMPA2, SLC7A1, IPO7, ABCA8, MYOT, FMOD, CCDC80, ABLIM2, MYO5A, LIN52, ERBIN, PLEKHO1, LIPE, MYH4, CEBPD, CD80, RP1, SETD7, ROCK1, PLCG2, IL15, MMP15, KLHL38, HECTD2, PI16, PALM2AKAP2, SUMO1, MLYCD, POLR3G, SRSF10, STYX, DDIAS, SLC30A4, OR52A1, TPBG, MOCS2, THUMPD3, ARHGAP5, GULP1, MAFK, ZFP57, CTNNA3, CX3CR1, ITGB8, MGP, EID1, SERPINE2, UPP1, EXOC5, CTSS, TGFBR1, SLC25A42, PCDH17, BMP4, CACYBP, ACSS1, SEC16B, ZNF322, HAVCR2, SARNP, PRNP, ACBD5, LSM5, SPSB4, HAUS8, CFAP69, LUC7L3, FAM111A, AQP7, SLC25A22, PAMR1, HJV, NR4A3, IFIT1B, LRP1, UPF3B, ETFRF1, IFNA4, CYP1B1, TIMM21, SPRR1A, ABAT, RCAN1, ANXA8, LMO2, MPPED2, C1QTNF7, ECM1, DLC1, ADAMTS2, C1orf21, ABCE1, ALDOB, ARID4B, MED7, PCM1, DIO2, HLTF, FCGR3A, SOX9, ARHGAP20, STARD10, HOPX, TGFB2, XIRP2, HSP90AA1, KCNIP1, DEK, HYCC2, STUM, CRLF1, PDLIM5, ALDH1A1, FAH, TRIL, QSOX2, SLC40A1, ENAH, C18orf54, GSTP1, SLK, NABP1, PRRG3, GLT8D2, SAMD5, PRPF40A, NT5C1A, DBN1, EIF1AX, IFNGR1, CORIN, FBN1, NPPA, NIPSNAP3A, NEO1, SPARC, SLC16A4, PNISR, NECTIN2, OLFML3, EMC2, GBP7, MYH10, ATRX, SLC2A4, NPM1, DDX3X, LY86, LPCAT2, DRD2, APLN, ADAM17, PRSS23, MEDAG, CCL3L3, LIN7C, PLEKHB1, CFH, IL36R, ZBTB35, CFAP36, PGM2, ITGA11, ZBTB41, IQSEC1, EGFLAM, UCP3, MFAP5, NPR3, IFI44, KDELR3, GPX8, SLC8A1, IGF2BP2, PHLDA1, CIART, EMP1, LOX, HSD3B2, VGLL3, CD44, ALDH4A1, SCOC, MOV10L1, ACACB, DNASE1L1, ZFYVE16, MYL7, CXCL10, LOXL1, ESF1, AMMECR1, SLC20A2, DYNLT3, TCEA3, CLIC5, TP53I11, CIP2A, UBA5, CELSR2, SORCS2, GYPC, ZDHHC2, GUF1, UBE2V2, PLA2G4A, DSE, SLC22A4, OAS2, IGFBP6, RRP12, WNK2, ZNF770, ZC3H6, TMOD4, ARMCX1, MYBPC2, AGMO, F2R, ECM2, UGP2, FREM1, TMEM62, ENTPD1, PCOLCE2, ANGPTL7, ARMCX3, PLGRKT, ALDH5A1, SERP1, AGTPBP1, THBS4, CHM, HHATL, PLP2, PKN3, CCNB2, ZNF518A, SMC2, HIBCH, TTC9, SPRED1, CCN2, ZNF665, CD200, NADK2, AQP8, SLC2A12, GPBP1, PTGER4, RIDA, MYO9A, SLC1A4, PER3, PLXNB1, SLC15A3, ACTN1, RAB4B, COL12A1, RPL3, ZDHHC21, KCNIP2, MTHFD2, KIF11, MAD2L1, CLEC6A, CALHM5, COL4A1, ZNRF3, AREL1, TMTC4, DUSP18, TTLL7, CADM2, GASK1A, PAXBP1, ALAD, KCNJ5, SPP1, ADAMTSL2, ADAM9, MYOF, ECRG4, RAB27B, ASAH1, PON2, P3H2, ATP2A1, EIF5, LTBP3, SHISA6, CIBAR1, SMC4, ITGA9, GABRA3, LTBP2, IFIH1, COLEC12, INTS6L, SUB1, UCHL3, C3AR1, SAT1, SNAP23, SFRP5, S100A6, DDAH1, GFRA1, DIP2C, HHIPL1, CD53, PRKCD, CYB561, SLITRK4, KCND2, CASP4, GPR65, SLC16A7, AEBP1, CREG1, FGF14, ANKRD45, RASL11B, P4HA1, VPS4B, EFHD2, NEXN, TLR7, DPYSL3, MSR1, ECI1, PPM1L, CPEB1, SMIM15, HERC6, RAI14, LBP, MEST, PNPT1, TAS2R4, ABRA, HMMR, CCR1, LTBP1, TMX3, TGFBR3, TRIP11, TUBB2A, CYBB, NKD2, SV2B, NFYB, NEDD9, GSTK1, NUCB2, LCORL, VSIG4, CD84, SMC3, SORD, CKAP2, COL3A1, BEND6, PCDH9, MCRIP2, AHNAK2, ECH1, NUAK1, DUSP23, RBM39, PGAP4, SLC66A3, HMGCS2, MME, SLC24A3, AKT3, CRY2, CREB3L2, GCNT1, IGF1, MAGI2, GBP6, UCHL1, TIMM8A, MTMR11, GCDH, NBL1, CCSER2, LAYN, MYORG, BOD1L1, APBB1IP, CDA, RUNX1, NSRP1, CAMKK1, DPEP2, FSTL4, SULT2A1, TM9SF3, FAR1, SORBS2, GAL3ST2, RGS2, ETFB, SRPX2, PARP3, TESMIN, TLCD4, RHOC, PICALM, OMD, TCEAL9, SNX10, ANKRD2, TLR4, MAGOH, LPAR4, RAD50, NCKAP1L, CCN4, PLAT, ZNF559-ZNF177, ANGPT1, MYBL1, KY, TSPAN6, KCNK3, PDE8A, FGF13, APOBEC1, DNAJC21, TRIM59, DPF3, TNC, KRT18, MZT1, NR3C2, CCND2, LPCAT3, COL6A6, SMC5, SEMA3D, ANKRD35, OR51E1, NOC3L, TIMP1, SETBP1, SELENBP1, DCT, KCTD16, SLC16A10, ACE, GBP4, CLK1, MYLK4, ENPP1, STAP2, SDCBP, PTH2R, PKD2, CHODL, PHLDA3, NAALAD2, FGL2, ZNF182, LILRB4, CDC50A, RP2, CYP2E1, HAUS7, ZFP37, TENM3, BCL9, SMARCD1, LRG1, RETSAT, SNAI2, FGF16, MTG2, SMPX, BCL2L11, APBB1, SHCBP1, MRC2, CAMK2A, MSN, OGN, TRPS1, CMTM8, NME1, PPIG, DUSP6, USP2, LUM, UTP18, TAF13, PABPN1, MAP1B, SMC6, PBDC1, ASPN, DGLUCY, BNC2, DIXDC1, LLPH, KLHL4, MATR3, YME1L1, XYLT1, CARHSP1, CRHR2, BAMBI, CCDC68, PDE4A, KCNA1, ABCA4, PCGF6, FAM180A, COL5A2, SLC16A6, ZC3H8, CHMP2B, ZNF329, LPP, EPHA4, PPIC, GOLIM4, CALCOCO1, CLMP, PNN, EYA4, SUCNR1, PCOLCE, OR5K1, MRPL14, GIMAP4, DYNLL1, AZIN1, HTRA4, CILP, MLLT11, PMEPA1, ABCA12, THOC2, PROX1, STRN, TSPAN17, EDN3, CCBE1, SMCO1, GABRR2, D2HGDH, FDFT1, PFKP, SPC25, C7orf57, INMT, CLEC1A, MED12L, UGGT2, RMC1, SLC27A1, BRIX1, CABCOCO1, CPNE8, FRZB, PLEKHF1, ZNF146, AKT2, FGF18, TAS2R60, TOB2, CNST, THEM6, MS4A6A, OTULIN, PLS3, CACNA2D1, ITGA6, ARGLU1, CENPE, PDPN, CLEC11A, STAG2, HTATSF1, LINGO3, ARHGAP26, CTH, MXRA8, ATP11C, SCN4A, RPS6KA3, FXYD5, P4HA3, KIF1A, MRTFB, GLMN, RPL3L, EFNB3, SH2D1B, TFRC, BCKDHA, CPXM2, GEM, HBEGF, UBA3, ZC3H7A, PANX1, SVEP1, SENP6, LRP8, CCN1, FIGN, COL14A1, MYL1, RGS18, CD302, PTX4, ITIH5, CHRM3, KYAT3, LZTFL1, DUSP10, ZNF367, NCKAP5, KIAA1143, RAPSN, TGFB3, EFNA2, RNF170, OSBPL8, ISYNA1, CCL11, P3H3, DOCK10, SULF1, SLC25A20, CCR5, ATAD2, DOCK11, ADGRG2, ERC1, STC1, CBR4, TTC14, CTHRC1, SFXN3, PVALB, PLOD2, TIA1, GAB2, KRAS, B3GALT2, RTN4, SERPINI1, TBC1D16, RO60, RIT1, PCDHB8, NPAS2, WSB1, TST, TUBB2B, NOP58, TRIM16, CSPP1, SGCD, ID2, LRRFIP1, KREMEN1, MMP14, TSPO, PLEK, EIF5A2, PFKFB1, SAMD9L, COL8A1, PWWP3B, GDF6, RBP1, FHL1, CXCL3, CLEC5A, CD63, SYDE2, CYP2R1, TPR, BCAT2, FAP, MMP23B, CTSZ, SLC22A3, ALDH2, NOX4, C14orf180, FBXO31, CDK14, F8, CCDC90B, ENDOD1, MEOX1
